Paper: PMC11614213
Source: Rummagene, which extracts columns of genes from supplementary tables. Genes are given as human symbols even where the study used another organism, and not in the table's order.

Column: pgen.1011479.s009.xlsx-siRNAs-Unnamed_2
Genes (61): INCENP, DICER1, PSMC1, CENPE, TUBG1, AQR, GTF2F1, PABPC1, KANSL1, ERCC6L, RTEL1, RAD52, UVSSA, DHX9, RAD21, BLM, CDAN1, DDX1, MEIOB, EXOSC1, COPS2, NDE1, GINS2, MPHOSPH10, DYNC1H1, PPP1CB, GTF2H3, RPS27A, POLR2C, ACTR5, NUP98, CCNT2, NBN, USP1, GLE1, RAD51D, DYNLL1, CDC20, RPA1, SMC6, YTHDC1, PTTG1, METTL14, CDC40, ERCC4, SUMO2, CUL1, RAD9A, HAUS1, BORA, PLK4, CTCF, RAD17, XRN2, DDX3X, NEK2, XAB2, USP37, CDC6, GEMIN7, BRCA2

Column: pgen.1011479.s010.xlsx-Table_2-1-Unnamed_1
Genes (438): FARSB, SCYL1, NRBP1, QTRT2, RAD21, PCBP4, PDZD9, DDX42, SRCAP, MCRS1, CDC73, ERGIC3, SRPRB, NOM1, AGRN, USP44, CRBN, NUP160, KDSR, FERMT2, CMC1, DDX27, PSTK, XPNPEP3, GRK7, RBM8A, PSENEN, SPESP1, BORA, MOB3C, NCSTN, GBF1, PSME3, PGLS, NUBP1, PDZD8, NANOGNB, DNAJC19, RPS10, HSPBAP1, GOLGA6A, RAD17, ATP6V1B2, MT2A, NBN, LRRC55, ADAT2, DYNC1H1, ODF2, FABP7, KRTAP5-11, TAX1BP1, RFC3, BOP1, SMURF2, CEACAM4, ELOC, LRP1B, NRIP3, UFSP2, RBM33, HTR1F, CNTNAP3, RARS1, EXTL2, COPS4, SAP130, SYMPK, CENPL, PCF11, PABPC1L2A, C6orf47, SMNDC1, CCDC179, NUDCD2, RPS6KB1, ALG6, SPTLC2, HSPD1, DOLK, AP1G1, SUGP1, KRT16, GLE1, CD86, SH3YL1, GATA1, H2AX, ETFRF1, G3BP2, FBXL13, CYP4X1, SHLD1, DDX3X, PNO1, BMPER, LEAP2, ZNF382, DPH3, ATF5, PRDM10, COMMD3, PRAMEF6, GTF2B, SPATA31A3, TBCA, SHOX, SC5D, TMEM255A, RBPJ, KRTAP10-10, EIF5B, NPLOC4, MCTS1, PSMD14, RAD51D, NBPF6, RANBP2, F8A3, TMED2, SLC25A13, RHEBL1, PRSS36, ZBTB8A, OXSR1, SDCCAG8, CWC25, ZUP1, MRRF, CCDC181, PLEKHB1, KRTAP4-12, PIGH, TRIM49, SCGB1C1, GLCE, DBF4, INTS13, KRT81, TRAPPC11, H2BC12, MRPS30, POLR3D, RBM12B, FBXW8, INCA1, GJB2, ABHD12B, DCAF15, CDIPT, RPS27A, GPN3, NOTCH2, WRAP53, NUDT4, URB1, HSPA13, MADCAM1, HSD17B10, PRDX3, ZNF613, ZNF677, MAEA, EXD1, GTF2F1, DHRS13, HEATR3, CENPE, PIAS2, SUDS3, DICER1, SUMO2, RPL23A, PRKG1, USP13, KCNJ5, RPN1, COPS2, STX5, MTOR, GLMN, ESCO2, PPT2, CLVS2, TRIM73, SYNJ2, MIOS, RIC8A, PPP4C, HAUS7, ZNF728, GET3, SPATA45, SLMAP, DPY19L4, LSM5, TRMT11, FAM24A, YTHDC1, ZNF85, UBAP1, ACTR6, FLII, MED12, SMU1, PPP1R8, GCSH, TOR3A, CTCF, RPRD1B, RNMT, MED8, ZNF679, PRSS1, TRMT112, CCDC7, PSMC5, SETD1A, PDIA6, TAF2, ELP4, MRPS28, UTP18, DPH5, RPL10, TONSL, ACTR5, ARL11, MRPL15, RPLP1, BTN2A1, NOC3L, PRR14L, ZNF792, CA5A, HDHD3, INCENP, TSEN54, KRTCAP2, RFWD3, H2BC15, NUP98, RNF128, SS18, HYKK, PUS7, CCDC47, SLC15A4, SPOPL, OTOA, STXBP4, FTSJ3, DCTN3, EPHA6, MKRN2, GMNN, XPO1, OGT, ECT2, TRAPPC2, SEC62, SAP30BP, CHMP5, RILPL2, RAB28, REC114, ANAPC5, KRTAP13-2, PSMG1, POFUT4, CELA1, CATSPERT, CEP63, HAUS6, GJA4, MS4A3, SPC25, RAB21, NOPCHAP1, PPP1CB, MED19, DYNLL1, USP21, ANAPC11, PABPC1, UPF2, ERCC6L, PRPF6, SNX13, RARA, BTNL3, PELP1, PFDN2, NOP56, BDP1, EMC7, LZTFL1, PIK3CA, TIMCC, INTS15, EIF3M, TRIM6-TRIM34, OIP5, CLTRN, CCNYL1, ANAPC2, SGO1, EXD3, SOCS5, ARHGEF3, PFN1, CFI, KRTAP10-2, CHD4, IPO13, HPR, AMN, SLC35G5, FAAP24, DHX9, AARS1, EBNA1BP2, HBB, HAUS8, GPN2, SYVN1, IPO11, EIF3E, PIGW, MRPL14, THAP5, NDUFA11, GOT2, TOMM40, EIF1AD, CPA6, SIRT1, MAGOH, ICE1, ACTR1A, KIFAP3, MDN1, AGFG1, ZNF780A, DEPDC4, EEA1, KMT2B, BIRC6, TPPP, GOLGA8M, AGO4, KRTAP9-4, BTBD1, INTS7, MPHOSPH6, ABCA12, FOXC2, SULT1A1, BRIX1, EGLN1, CDC37, KRTAP10-6, IQCB1, TAX1BP3, RPS2, GTF2A1, KCMF1, TP53BP1, COMMD8, MORC1, IFNA17, PTTG1, RTEL1, DUS1L, RNF34, SPAG7, NEK1, DPY19L1, DNAL4, DSN1, TTLL6, FKBP3, AADAC, BRAT1, COMMD6, ODR4, ELOF1, MBNL1, FABP5, ADGRG7, TSEN2, BLM, EMC3, POTEG, DEFB129, IL38, FEN1, F2RL1, HAUS1, KRTAP9-8, PPP2R1B, MAPK14, DCTD, ZNF224, THOC5, PLRG1, NHP2, SPCS2, POP7, FRG2C, CCDC102B, PCBP1, DTYMK, IFNK, ARL6IP1, AQR, JTB, MED9, PKM, UQCRQ, SMIM29, ERCC4, COIL, RGS6, HTATSF1, SRP72, POLE, UTP25, ORC1, PIK3C3, AK6, LCK, HMGCS1, SON, SRD5A3, APOF, DYNLL2, PDLIM1

Column: pgen.1011479.s010.xlsx-Table_2-2-Unnamed_1
Genes (296): SF1, GTF2H4, ARL4A, MRPL45, EIF4A1, MYRIP, TAF1C, NUP54, ARMH3, FSAF1, MRPS35, RGS17, CPSF2, OGT, UTS2, TMOD2, RFK, NUBP2, CERS2, NPIPA5, PSMC2, DHFR, RPL4, ZFP3, ACTR5, POLR1H, SMC3, TRAPPC3, SOD2, ZNF569, HMGCS1, DPM2, NANOGNB, MED28, FTSJ3, GEMIN7, SRFBP1, GNB1L, DDX6, COG3, ENOPH1, NUP93, RAD9A, VPS35, RBMS3, UBTF, PRAC1, TARS1, VCL, CDC40, GP6, CKS2, SKA1, AKIRIN2, PLEKHS1, PAXBP1, SEPTIN10, PDE6G, UBE2NL, USP1, INHBE, HBB, CD2AP, RPL30, PLA2G10, DSE, ARFGAP3, SDAD1, TSG101, PABPC1, APC2, ZNF404, REG1A, SMC4, SMC6, GOLGA8M, RSPH6A, DNAJC9, WDR46, VNN2, UTP23, TBP, TMEM42, RAB21, PCK2, PDRG1, SLC38A4, CMC1, RAD51, TOMM20, SNRPF, NUP205, PYURF, ASNS, ELP5, H2AC6, TPI1, TAF7, ATP5ME, PTTG2, MPHOSPH10, ZNF91, EFCC1, SDE2, RFT1, TEFM, OGN, IL3, DHPS, PLA2G4B, PUS7, RPL15, ENPP3, NOP56, EEF1A2, KRT17, KARS1, GLCE, TAX1BP1, TEN1, CPLANE2, IREB2, CCT3, CRH, YY1AP1, CLEC9A, UBA1, PLEKHF2, PTTG1, SEMA4D, DTYMK, HMGB3, SC5D, KIF11, PIGW, CT45A5, PGK1, ZNF366, FBXO32, RPL39L, MRPL4, DPH3, HEATR9, GTF2H3, PPARA, DDX52, RPL27, TUBGCP6, NUFIP1, UFD1, SLFN12, VPS26A, MED11, RFC5, BNIPL, WTAP, TFB1M, ELAC2, HSPD1, NSA2, BAK1, NUP35, TMTC3, TP53BP1, RBMXL1, CIB4, UBE2L3, PSMD8, KANSL1, XPO5, MED21, LETM1, TUBG1, POLRMT, GINS2, PPP3R1, SF3A3, U2SURP, POLR2C, RPA1, INCENP, NME2, SNRPA1, CEP170, H2AC16, MATK, THYN1, PRPF6, CENATAC, FST, RPS5, TIMM9, PRPF18, RGS7, POU2F1, DICER1, PRPF31, POLR2L, PKMYT1, NCKAP1, CCNT2, H2AC15, OSTC, ABCB7, PCBP1, UBE2D4, ICE1, ZNF765, MRPS28, MCM7, NSF, SBNO1, WASHC3, NUTF2, ADGRG7, ZNF567, GAPDH, CHD1, MRPS34, TELO2, SDHD, NUDT21, VBP1, COPS8, DDX1, EIF4H, TMEM63C, SPANXN5, MNAT1, GUCY1B1, MYC, RAB7A, ZNF728, ATP13A2, NXNL2, IFNA1, TIMM10, CHAF1B, PKM, DENND5B, KANSL3, METTL14, AKR1B15, CROCC, ANAPC4, POFUT4, FNTB, CENPC, NCF2, MS4A7, PTPRZ1, CENPA, ALG3, SLC17A7, LARS1, RRP36, EIF2S3, EXOC7, STT3A, CDIN1, UTP18, NGDN, COG5, SERTAD3, ZNF676, HSPB2, KRTAP19-6, KRTAP10-8, ZNF221, CCAR1, ARPC2, SRCAP, MYH9, NUP107, MCPH1, TNFRSF10B, TVP23C-CDRT4, CPSF6, CDAN1, TLCD1, USP8, NSL1, LCE1F, PRDM10, RFC2, XRN2, USP37, VPS52, CCNG1, DZIP3, SPACA3, ZFYVE16, FBXO5, MCRS1, SPANXD, MRPL14

Column: pgen.1011479.s010.xlsx-Table_2-3-Unnamed_1
Genes (337): MGRN1, TMEM127, DCPH1, RAPGEF1, ZBTB17, CCZ1, RGPD1, AGFG1, ZNF639, PAFAH1B1, MZT1, NUTM2F, EEF1E1, HOXA11, TCEAL8, IMMT, TARS1, SYMPK, PLK4, C12orf75, HAUS8, PRAMEF4, C6orf47, ERI1, H2AC16, GZMA, TBP, COMMD6, DDX27, TUBG2, ZNF251, ZNF98, PLA2G10, PTRH2, UGT2B28, TEX101, HMGN5, GARIN6, ZNF233, BTC, PSMC1, ZRANB2, PSMD8, HIGD1A, ZNF850, PEBP1, KGD4, AWAT2, SNX24, DR1, KANSL1, TECR, DDX24, FAM24A, PRPF18, CREB5, CPSF2, RDX, RHOXF2, ANXA1, STAT1, LRBA, TRAM1L1, UBE2Q2, RXFP4, UCN, FOXC2, MAGOH, NDE1, KANSL2, BRD2, NUP107, RAB28, ARL4A, ESCO2, BLM, LMNB2, GNA12, CHMP3, PCBP1, UBXN7, CSPP1, CSRP2, NXF2, ATP6V1H, COXFA4, RBMXL1, NOL7, HSPA13, CDIN1, PBDC1, CHRNA5, DHFR, SFXN1, ZC3H18, PRKG2, EXOSC1, DYNC1H1, C1GALT1C1, ROGDI, ZNF229, TGS1, MTNAP1, C3orf18, SUDS3, DRD4, SPANXN5, CENATAC, PSMD10, PSG3, SLC19A3, ZDHHC3, RICTOR, SLC20A1, NSRP1, ZNF688, KATNA1, PCBP4, ADSS2, MT1HL1, PPP1CB, ARV1, MRPS26, CTSS, APEX1, PLPPR4, DGAT2L6, UCHL5, BRIP1, EPB41L4A, DEFB126, FBXO46, KRTAP13-2, MRTFA, ARMC5, PPP1CA, PABPC1, IL7, MBTD1, BDP1, ENO1, LRG1, PPT2, CYP4F11, POLR2I, RIOK1, ELAVL1, H2AB1, TMED8, ICE1, PRB1, U2SURP, UBB, NUMA1, SLC46A3, MYC, NOP10, TVP23C, SLC43A1, BTBD1, GAL, CLK1, DPM2, PRDM16, CDC6, GLE1, COXFA4L3, ODR4, ANAPC15, MAFG, KRT16, KIF11, ZNF354A, TIMM9, GPRC5A, COX20, GRB2, EIF2AK4, POT1, PDE7A, LAMTOR4, BCLAF1, SAXO2, CEPT1, ANKRD35, CD247, WDR81, AGRN, EMC4, NEK2, CYTH3, SCUBE1, CCDC122, RBMX2, BCL2A1, MTIF2, ATP5MC3, NDC80, UQCR11, ILDR1, ANGPTL5, TMEM202, MCTS1, CPXCR1, TMEM258, BORA, VCL, CBLC, SPRN, TSSK2, XAB2, RPL3, NRIP1, ACER1, MCM3, MT2A, RSL24D1, ETF1, ZNF474, PRPF4, TRIM6-TRIM34, FMC1-LUC7L2, GTF2E1, INTS15, CEACAM4, SPANXN4, B3GALT2, ARHGAP20, SASS6, ZNF519, NRXN2, CDK6, IL21, HLA-DRA, MYLK4, ACTR6, NUP98, VPS13D, RPL18A, ARL4C, PPP2R5C, ALG10, FDX2, ZNF74, BAZ1B, ZBTB24, SAP130, EXO1, C19orf25, HMGN4, NEURL1, SYNRG, RANBP2, AZI2, THAP1, FLACC1, GRAMD1C, KRT34, NHP2, CDC20, TRIP11, ATP6V0B, SCO1, GET3, ZFP37, DDX52, LYSMD3, UBE2S, MRPS28, UBE2L3, DYDC1, MED19, ARNT2, MEIOB, TVP23C-CDRT4, GRN, ZNF57, SLC22A10, UVSSA, FABP7, USP1, POLA2, HMGCS1, ZNF813, KMT2B, SMTN, CSTF3, PJA2, POFUT4, SSR1, NMI, PSENEN, GPI, CCDC179, HEXB, EIF4G1, GRID2, ATP5F1A, SYPL2, LCE2A, KRTAP20-1, SERTAD2, UTP15, USP26, PQBP1, UBE3A, POLR2D, SPATA31A3, ATP5PF, TRAPPC13, SHQ1, PNN, PCGF5, HORMAD1, ASNS, PPAN-P2RY11, CUL1, RPS13, CMTR2, INO80C, UGDH, ZNF585A, KIF4B, PUS7, NELFA, KBTBD12, RBMS1, OLA1, FAM227B, CDC37, CLK3, ZNF236, FAM168A, ZNF823, ELK3, SPTBN5, PSMG2

Column: pgen.1011479.s011.xlsx-Table_3-1-Table_3-1_List_of_gene_hits_selected_from_GSEA_results_for_siRNA_sub-screen
Genes (59): USP37, PABPC1, COPS2, GINS2, XAB2, TUBG1, CDC20, SMC6, CCNT2, DYNLL1, GTF2F1, CTCF, AQR, RAD17, KANSL1, RTEL1, YTHDC1, MPHOSPH10, CDC6, BLM, CDAN1, HAUS1, ACTR5, EXOSC1, ERCC6L, PLK4, RAD21, CDC40, NEK2, DICER1, CENPE, ERCC4, NBN, DDX1, GEMIN7, XRN2, CUL1, USP1, POLR2C, RPA1, PTTG1, DDX3X, METTL14, PSMC1, NUP98, PPP1CB, NDE1, RAD9A, GTF2H3, INCENP, GLE1, RPS27A, UVSSA, DHX9, DYNC1H1, SUMO2, BORA, MEIOB, RAD51D

Column: pgen.1011479.s011.xlsx-Table_3-2-Unnamed_9
Genes (45): CENPE, NDE1, HAUS1, RPS27A, INCENP, PABPC1, GTF2F1, PTTG1, GEMIN7, POLR2C, UVSSA, NEK2, METTL14, CDAN1, BLM, CTCF, RAD21, BORA, SMC6, DYNLL1, MPHOSPH10, CDC20, PPP1CB, DDX1, NUP98, CCNT2, YTHDC1, RAD17, MEIOB, USP37, DHX9, GINS2, RAD51D, ACTR5, EXOSC1, CDC40, XAB2, TUBG1, KANSL1, SUMO2, GLE1, DYNC1H1, GTF2H3, CDC6, RPA1

Column: pgen.1011479.s011.xlsx-Table_3-2-Unnamed_10
Genes (31): XAB2, BLM, DDX3X, AQR, SUMO2, ACTR5, CCNT2, DICER1, DYNC1H1, NDE1, METTL14, USP1, CDC40, NEK2, NUP98, PABPC1, NBN, COPS2, CENPE, RAD17, RAD51D, RTEL1, PTTG1, RAD9A, CUL1, BORA, DYNLL1, POLR2C, RPS27A, GLE1, XRN2

Column: pgen.1011479.s011.xlsx-Table_3-2-Unnamed_11
Genes (18): DDX3X, RAD9A, NEK2, PPP1CB, RAD21, GLE1, ACTR5, ERCC4, PABPC1, PSMC1, RPA1, NDE1, BLM, DYNC1H1, XRN2, RAD17, INCENP, GTF2F1

Column: pgen.1011479.s011.xlsx-Table_3-2-Unnamed_12
Genes (10): PLK4, PABPC1, BLM, NBN, ERCC6L, NUP98, DYNC1H1, DDX3X, INCENP, NDE1

Column: pgen.1011479.s011.xlsx-Table_3-2-Unnamed_13
Genes (7): PSMC1, NBN, PPP1CB, NEK2, BLM, ERCC6L, HAUS1

Column: pgen.1011479.s012.xlsx-Table_4-1-Unnamed_2
Genes (61): AQR, GINS2, RAD9A, CDC20, BORA, SUMO2, PLK4, CUL1, DDX1, EXOSC1, INCENP, PSMC1, NBN, GLE1, POLR2C, RAD51D, USP1, MEIOB, CDAN1, DHX9, COPS2, NEK2, UVSSA, RTEL1, GTF2H3, GTF2F1, CENPE, ERCC6L, PTTG1, CDC40, CTRL, CDC6, XAB2, DICER1, RPS27A, CTCF, RPA1, USP37, GEMIN7, KANSL1, ACTR5, METTL14, NUP98, YTHDC1, DYNC1H1, NDE1, MPHOSPH10, BRCA2, DYNLL1, TUBG1, XRN2, ERCC4, PABPC1, RAD17, CCNT2, PPP1CB, DDX3X, RAD21, HAUS1, SMC6, BLM
